Paper: PMC4818440
Source: Rummagene, which extracts columns of genes from supplementary tables. Genes are given as human symbols even where the study used another organism, and not in the table's order.

Column: 13058_2016_Article_696.nxml--Unnamed_0
Caption: samples A and B. However, 68 genes had a p <0.005 and fold change ≥1.**2**  Top eight genes significantly different in paired samples of study I and study IISymbolFOSRGS1DUSP1HBA2HBBHBA1FOSB
Genes (15): ADM, CCNB1, CD14, CD44, CD52, CD68, IL6, MAP1LC3B, MAPT, MYC, PGR, PPARG, SNAI1, SNAI2, VEGFA

Column: 13058_2016_Article_696.nxml--STUDY_II
Caption: samples A and B. However, 68 genes had a p <0.005 and fold change ≥1.**2**  Top eight genes significantly different in paired samples of study I and study IISymbolFOSRGS1DUSP1HBA2HBBHBA1FOSB
Genes (8): CSRNP1, DUSP1, FOSB, PFKFB3, RGS2, SCD, UBB, ZFP36

Column: 13058_2016_Article_696.nxml--Unnamed_6
Caption: samples A and B. However, 68 genes had a p <0.005 and fold change ≥1.**2**  Top eight genes significantly different in paired samples of study I and study IISymbolFOSRGS1DUSP1HBA2HBBHBA1FOSB
Genes (7): DUSP1, FOS, FOSB, HBA1, HBA2, HBB, RGS1

Column: 13058_2016_696_MOESM2_ESM.xlsx-Table_S2-Unnamed_2
Genes (31): ADM, AURKA, BAG1, CCNB1, CCND1, CD14, CD44, CD52, CD68, CENPF, ERBB2, ESR1, FOXA1, GATA3, GPR160, IGFBP2, IL6, MAP1LC3B, MAPT, MLPH, MYC, NAT1, PGR, PPARG, SCUBE2, SLAMF8, SNAI1, SNAI2, TFF1, TOP2A, VEGFA

Column: 13058_2016_696_MOESM2_ESM.xlsx-Table_S4-Table_S4_Genes_correlated_with_time_elapsed_in_Study_I
Genes (101): AADAC, ACADVL, ACP6, ADAMTS14, ADAMTS7, ADGRB2, ADGRG2, AGPAT2, APOF, AQP7, BCL2L13, BCR, BMP1, BTD, CABLES1, CEBPA, CIDEA, CNIH3, COL1A1, COL5A3, COPA, CST6, CTDNEP1, CXCL2, DBNL, DHX9, ECHS1, ENO1, EPGN, EPM2AIP1, F2RL1, FAM89A, FAM90A1, FBLN2, FBXL8, FBXO16, FCGR2A, FGFRL1, G0S2, GLUL, GLYCTK, GPX4, GSE1, GSS, HP1BP3, HSPA2, HTRA3, ICA1, IGF1, INF2, INPP4A, KDELR3, LACTB, LETM1, LGALS1, LGI2, LRBA, MAPK10, MED10, MKNK1, MMP9, MPV17, MSRA, MYL6, MYO1C, NCSTN, NDUFV2, NMB, NOL3, NOP56, NUTF2, OSTM1, PC, PCOLCE2, PEX19, PGA5, PGM1, PHKG1, PKD1L2, POMC, PSMB10, RANBP6, RER1, RND3, RRAGD, SCD, SDHB, SETDB1, SGK3, SMARCA1, SMPD1, SPI1, SYBU, TMEM178A, TNFRSF21, TP53I3, TWSG1, UBTD1, VMO1, WRAP53, ZNF423

Column: 13058_2016_696_MOESM2_ESM.xlsx-Table_S10-Unnamed_1
Genes (13): CCN1, DUSP1, EGR1, FOS, FOSB, HBA1, HBA2, HBB, JUN, NTRK1, RGS1, SGK1, ZFP36
